Paper: PMC11171094
Gene lists read by software from the paper's tables and supplementary files (Rummagene). Names were converted to human gene symbols, whatever the organism studied; row order is not kept.

Column: ao4c02433_si_001.pdf-0-Symbol
Genes (5): RBP4, TTR, ALB, CCL2, IL6
